Source: Rummagene, which extracts columns of genes from supplementary tables. Genes are given as human symbols even where the study used another organism, and not in the table's order.

Genes (190): A2M, ABCA6, ABCA8, ACOX2, ADAM19, ADGRG1, ADGRL2, ADM, AIM2, ALDH1A3, ANKS1A, ANPEP, APOD, ARL4C, ARNT2, BAALC, BHLHE41, BMP6, BMPR1A, C1QTNF3, CA9, CD200, CD55, CD70, CDCP1, CFH, CHGB, CHN1, CHRNA9, CKB, CLEC2B, COL15A1, COL6A1, COL6A2, COL6A3, COL9A3, COLEC12, CPN1, CXCL8, CYB5R2, CYTL1, DCBLD2, DCN, DKK1, DNAJC6, DOCK10, DUSP10, EDNRA, EFNA5, EFNB2, ELOVL2, EMP1, ENO2, ENPP2, ERBB3, F2RL1, FCGR2A, FCGRT, FGL2, FMOD, FXYD1, FXYD3, FZD7, GAB2, GCHFR, GEM, GLDC, GLUL, GNG11, GPM6B, GPNMB, GPR37, GPRC5A, HPCAL1, HPGD, HS3ST3A1, HTN3, ID1, IDS, IGFBP2, IGFBP5, INHBA, ISG20, ITGA3, ITGB4, ITIH5, JAG1, KCNN4, KCTD12, KIAA0040, KIZ, KYNU, LCN1, LIF, LOXL2, LPL, LRRC17, LUM, LYPD1, MAP1B, MGLL, MGP, MITF, MLLT11, MMP1, MPPED2, MTUS1, MX1, MYC, NEFL, NET1, NIBAN1, NPTX2, NR0B1, NRP1, NT5E, NTSR1, OBP2A, PAEP, PALMD, PCDH9, PCLO, PCSK1, PDE4B, PDE8B, PDGFC, PDGFD, PERP, PGCKA1, PHLDA2, PI15, PITPNC1, PLAUR, PLP1, PLPP2, PMAIP1, PMEPA1, RABGAP1L, RGL1, RGS5, RNF128, RXRG, S100A2, S100A3, S100A4, S100B, SALL1, SATB1, SC5D, SCG2, SCG5, SDC2, SEMA3C, SERINC5, SERPINA1, SERPINE1, SERPINF1, SH2B3, SIGLEC15, SLC12A2, SLC20A1, SLC38A1, SLCO4A1, SMURF2, SOX9, SPARCL1, SPON2, SPP1, STC1, STXBP6, TBC1D4, TF, TFPI2, TGFA, TGFB1, THBS2, TM4SF1, TMEM158, TMEM45A, TMEM47, TNC, TNFRSF21, TRHDE, TSC22D1, TUBB2B, UTS2, VGF, XYLT1, ZFPM2, ZNF106
Column: 13000_2014_155_MOESM1_ESM.xls-Sheet1-ANGPTL7

Paper: PMC4149277
